Gene lists read by software from the paper's tables and supplementary files (Rummagene). Names were converted to human gene symbols, whatever the organism studied; row order is not kept.

Genes (33): TNF, GSDMC, NLRP1, GSDMD, NLRC4, GSDMA, GSDME, PJVK, PRKACA, NLRP6, CASP6, NOD1, SCAF11, CASP3, CASP1, CASP5, NLRP7, IL18, CASP8, PLCG1, CASP4, GSDMB, ELANE, PYCARD, NLRP3, TIRAP, NLRP2, IL1B, IL6, GPX4, NOD2, CASP9, AIM2
Column: mmc2.docx-1-Genes

Genes (6): IL6, NLRP6, CASP6, CASP8, NLRP1, GSDME
Column: mmc2.docx-2-Genes

Paper: PMC8487076
